Gene lists read by software from the paper's tables and supplementary files (Rummagene). Names were converted to human gene symbols, whatever the organism studied; row order is not kept.

Genes (16): HAVCR2 PDCD1LG2 IL17A IL9 IL4 CD274 CTLA4 TNF IL22 IL17F IL6 IL2 IL5 IL10 IFNG IL13
Column: main.nxml--A
Caption: healthy donors [IL-6 (p = 0.0714) and IL-13 (p = 0.0324), Mann–Whitney U test, **Table 2**]  Median, range and p-value of plasma cytokine levels and soluble checkpoint protein levels (A) Median, range and p value of plasma cytokine levels. (B) Median, range and p value of soluble checkpoint protein levelsType of CytokineIL-2IL-4IL-5IL-6IL-9IL-10IL-13IL-17AIL17FIL-21IL-22IFN-gammaTNF-alphaBType of immune checkpointsCD25 (IL-2Ra)4-1BBsCD27B7.2 (CD86)Free Active TGF-b1CTLA-4PD-L1PD-L2PD-1Tim-3LAG-3Galactin-9

Paper: PMC9525905
